Paper: PMC9992519
Gene lists read by software from the paper's tables and supplementary files (Rummagene). Names were converted to human gene symbols, whatever the organism studied; row order is not kept.

Column: 42003_2023_4630_MOESM4_ESM.xlsx-Sheet1-Supplementary_Data_1_Hub_genes_of_RRM2_and_RRM2B_in_HB_and_HCC_patient_tumors_inferred_by_SJARACNe; 42003_2023_4630_MOESM6_ESM.xlsx-Figure_2A_2C-Supplemental_Table_S3_Hub_genes_of_RRM2_and_RRM2B_in_HB_and_HCC_patient_tumors_inferred_by_SJARACNe
Genes (151): AGBL5, ANLN, ANP32E, ASPM, AURKA, AURKB, BCL6B, BIRC5, BLMH, BRCA1, BRCA2, BRIP1, BUB1B, C9orf40, CAPN5, CBX1, CCNA2, CCNB1, CDC20, CDC23, CDC25B, CDC45, CDC7, CDCA3, CDT1, CENPA, CENPE, CENPH, CENPK, CENPU, CENPW, CHAC2, CHEK1, CKAP2, CKAP2L, CREB3L4, CSTF1, DDIAS, DDX1, DEPDC1, DLGAP5, DNMT1, DPH5, DSN1, E2F6, E2F8, EGR1, ENO1, EXO1, EXOSC9, FBXL3, GEMIN5, GINS3, GMPS, GTF2H3, H2AZ1, HEY1, HJURP, HMGN3, ILF2, KIF11, KIF14, KIF15, KIF18A, KIF20A, KIF2C, KIF4A, KNTC1, KPNA2, LRRCC1, LRRN3, MASTL, MCM2, MCM3, MELK, MKI67, MTF2, MXD3, MYBL2, NCAPG2, NCAPH, NDC80, NEK2, NFIA, NUP205, PAICS, PBK, PCNA, PDE7B, PEG3, PHF19, PIGM, PLK4, POLD1, POLE2, PRC1, PTTG1, RAD51AP1, RBM12, RFC4, RFWD3, RFXANK, RIBC2, RNASEH2A, RUMY1, RUMY2, RUMY4, SACK1D, SAP130, SCAF8, SGO2, SHCBP1, SKA3, SMC2, SMYD5, SNRPB, SNRPD1, SPAG5, SPC25, TAF5, TAF6, TARDBP, TCF19, TCF4, TET1, TFDP1, TK1, TMEM258, TOP2A, TPX2, TRIM27, TTK, UBE2C, UHRF1, WASF1, WDHD1, WDR12, WEE1, WRAP53, ZC3H8, ZMYM1, ZNF141, ZNF146, ZNF200, ZNF367, ZNF468, ZNF626, ZNF813, ZNHIT3, ZWINT, ZXDA

Column: 42003_2023_4630_MOESM4_ESM.xlsx-Sheet1-Unnamed_7; 42003_2023_4630_MOESM6_ESM.xlsx-Figure_2A_2C-Unnamed_7
Genes (95): ACACA, ACTR5, AMIGO3, ASB7, BAZ2A, CFAP418, CGB1, CGB2, CGB8, CMKLR2, CMTR1, CRX, EGR2, ENPP2, FABP2, FBXO45, FIZ1, FXYD7, GCNA, GJD2, GPRASP1, GTF3A, HCAR1, HCFC2, HOXC13, HS3ST3B1, HSD17B12, INHA, ISCU, ISM2, JAML, JUN, KICS2, KLRC3, LIG4, LRRC61, LTF, MAFG, MATCAP1, MFN1, MS4A3, MSS51, MTNR1B, MYH13, NRF1, OR1A2, OSTM1, PGBD4, PHLDA3, PINX1, PIP4P2, PKP1, PRKAB1, PTAR1, PTPRN, RANBP6, RBBP5, RBPJ, RBPMS2, RHPN1, SERPINF1, SFSWAP, SH2D5, SLC17A5, SLC25A17, SLC4A10, SLC6A9, SMYD1, STC1, TFPI, TGIF1, THAP1, TMED7, TNIP2, TTC16, UGDH, USP18, ZBTB49, ZC3H12C, ZCCHC10, ZFP82, ZFR2, ZHX1, ZMAT3, ZNF22, ZNF25, ZNF446, ZNF449, ZNF480, ZNF546, ZNF564, ZNF639, ZNF654, ZNF740, ZNF75D

Column: 42003_2023_4630_MOESM4_ESM.xlsx-Sheet1-Unnamed_14; 42003_2023_4630_MOESM6_ESM.xlsx-Figure_2A_2C-Unnamed_14
Genes (56): ASCL1, ASF1B, ATOH8, AURKA, BIRC5, BUB1, CCNB1, CDC25C, CDC45, CDC6, CDCA2, CDCA5, CDCA8, CENPA, CENPU, DMRTA1, E2F1, E2F2, E2F8, ERCC6L, EXO1, EZH2, FOXM1, GNG7, HJURP, HMGB2, HTR2B, KIF18B, KIF2C, KIF4A, LHX4, MYBL2, NAALADL2, NCAPG, NDC80, NFIB, PBK, PCLAF, PHTF2, POU5F1B, RAD54L, RFX5, SKA1, SLC1A4, SPC25, TAL1, TFDP2, TMEM191C, TPX2, TUBG1, UHRF1, WDR62, ZKSCAN3, ZNF276, ZNF341, ZWINT

Column: 42003_2023_4630_MOESM4_ESM.xlsx-Sheet1-Unnamed_21; 42003_2023_4630_MOESM6_ESM.xlsx-Figure_2A_2C-Unnamed_21
Genes (60): ABHD17A, AIFM3, ATP6V1C1, ATXN2, CFAP418, CLCN3, CPNE3, CPNE8, DIXDC1, EBAG9, EDA2R, EFR3A, FAS, FBLL1, HMGN2, HNF4G, IL6ST, IL7, IMPA1, KLF4, LIN54, LYN, MDM2, MESP2, MTDH, NCKAP5, NCOA2, PDE6D, PDIA5, PHF20L1, RARA, RFXANK, SDCBP, SLC25A32, SLC2A4RG, SNAI2, STK3, STOM, TAF2, TERF1, THAP6, TMEM64, TRIQK, TRMT44, USP14, VCPIP1, ZBTB10, ZFAND1, ZFAND5, ZFPM1, ZHX1, ZHX2, ZMAT3, ZNF346, ZNF350, ZNF362, ZNF689, ZNF764, ZNF768, ZNF775
